Paper: PMC7735421
Source: Rummagene, which extracts columns of genes from supplementary tables. Genes are given as human symbols even where the study used another organism, and not in the table's order.

Column: 13046_2020_1799_MOESM4_ESM.xlsx-up_CRC_vs_ANT-Unnamed_39
Caption: significantly upregulated and 1668 significantly downregulated circRNAs (Fig. 1d and Additional files 3 and **4**)  Additional file 4. Differentially Expressed circRNAs between the two groups (please see the attached excel spreadsheet)
Genes (14): ARHGAP5 COL1A1 CRKL DNAJC3 FAM13B LINS1 N4BP2L2 PTK2 RPL13A SUPT5H TCEA3 VAPB YAF2 ZNF124

Column: 13046_2020_1799_MOESM4_ESM.xlsx-down_CRC_vs_ANT-Unnamed_39
Genes (856): ABL2 ABR ACACA ACADM ACAP2 ACBD3 ACIN1 ACTB ACTN4 ADAM32 ADAM9 ADAP1 ADAR ADD3 ADGRG1 ADORA1 AEBP2 AFDN AGK AGO2 AGRN AGTPBP1 AHNAK AHRR AKAP1 AKAP13 AKAP8 ANKHD1 ANKIB1 ANKRD11 ANKRD13D ANKRD28 ANKRD40 ANKRD52 ANO10 APBB2 APLF APLP2 APP ARAP2 ARB2A ARFGEF1 ARGLU1 ARHGAP24 ARHGAP42 ARHGAP8 ARHGEF7 ARID1B ARID4B ARL15 ARMC2 ASAP1 ASH1L ASXL1 ATG4C ATOSA ATP10B ATP6V1H ATRX BACE2 BAIAP2L2 BAZ1B BAZ2A BCAT1 BCL11B BCL2L1 BDP1 BEND7 BLNK BLTP3B BMERB1 BRD10 BRIX1 BROX BRWD1 BTRC C20orf96 CACNA1C CACNA1H CADPS CALD1 CAMK2D CANX CARHSP1 CAVIN1 CBFB CBX5 CCDC102A CCDC102B CCDC12 CCDC61 CCDC78 CCND2 CCNL2 CD82 CD99L2 CDC42BPB CDCA2 CDHR1 CDIN1 CDK5RAP2 CDKAL1 CDKN1A CDS1 CDX1 CELSR1 CEMIP CEMIP2 CENPC CENPF CENPI CENPO CEP128 CEP152 CEP162 CEP350 CFTR CHAF1A CHD3 CHD6 CHD7 CHD9 CHMP4B CHMP4C CIB1 CIITA CIT CLASP2 CLIP1 CLSTN3 CLUH CNDP2 CNOT1 CNOT3 COG5 COL18A1 COL1A1 COL1A2 COL3A1 COL4A1 COL5A1 COL5A3 COL6A1 COL6A3 COLGALT1 COP1 CPT1A CRBN CREBBP CRELD2 CSF1R CSPP1 CSTF1 CTBP1 CTDSPL CTNNBL1 CTNND1 CTSB CTTNBP2 CUL3 CUTC CWF19L2 CYFIP1 CYRIA DAAM1 DCAF1 DDR1 DDRGK1 DDX41 DDX56 DDX60 DEGS2 DENND2A DENND2D DEPDC5 DES DHRS4L2 DLG2 DLG5 DMTN DMXL2 DNA2 DNAH1 DNAH14 DNAJA2 DNAJB12 DNAJC5 DOCK5 DOCK9 DPYSL3 DST DYNC1H1 DYNC1LI2 DYNC2I2 DYRK1A EDEM1 EDEM3 EEA1 EEFSEC EFHD1 EFNB1 EFTUD2 EGR1 EHF EHMT2 EIF2AK2 EIF3B EIF3I EIF4A1 EIPR1 ELK3 ELL EMC2 EML1 EML4 ENO1 ENTPD5 ENTR1 ENTREP2 EP400 EPB41L2 EPHX2 ERBIN ESYT2 ETNK1 ETS1 ETV6 EXOSC9 EXT1 EYA3 EZH1 EZR FAM120A FAM156B FAM171A1 FAM199X FAM20C FARP1 FAT1 FBN1 FBXL17 FBXL20 FBXW4 FECH FGGY FHIT FIGN FILIP1 FIRRM FLNA FMC1-LUC7L2 FMNL3 FNBP1 FNDC3A FNTA FOS FOSB FOXK2 FOXN2 FOXP1 FRYL FTL FUBP1 GAB1 GALNT6 GAS6 GAS7 GATC GCN1 GFPT1 GGA2 GLG1 GLRB GMEB1 GNAQ GNAS GNG2 GNG4 GOLGA1 GOLGA2 GOLGA3 GOLGB1 GOLIM4 GPAA1 GPC6 GPCPD1 GPT2 GRIK4 GRIP1 GRIPAP1 GRK2 GRK5 GSE1 GTF2IRD1 GTF3A GTPBP10 GTPBP2 H1-5 HABP4 HCFC1 HCN2 HDGF HDLBP HEBP2 HECTD4 HECW2 HERC1 HERC2 HERPUD1 HFM1 HLA-C HLA-E HLA-G HLCS HMGA1 HMGB2 HNF4A HNRNPU HOMEZ HOXB9 HSPA4 HSPD1 HSPG2 HTT HUWE1 HYOU1 IFT140 IFT27 IFT81 IGFBP4 IKBKG IL17D IL18BP ILKAP IMMP2L INO80 INPP4B INPP5A IP6K1 IQGAP2 IQGAP3 IRAG2 ITPK1 ITSN2 IWS1 JAG1 JAK1 JMJD1C JPH1 KALRN KATNIP KCNH2 KCNQ1 KDM3A KDM6B KHDRBS3 KIAA1217 KIAA1958 KIF13A KIF16B KIFC2 KIRREL1 KLF16 KLHDC10 KMT2D KMT2E LAD1 LAMA5 LAMB1 LAMTOR5 LAPTM5 LARGE1 LCLAT1 LCOR LCP2 LDHB LDLR LGALS3BP LGALS4 LHFPL6 LIMD1 LIMS1 LINGO2 LIPH LPCAT2 LPP LRCH1 LRP1 LRP11 LRP5 LRP8 LRRC32 LRSAM1 LYST LYZ MACC1 MACF1 MACROH2A1 MAGI1 MAML1 MAML2 MANBA MAP3K1 MAP3K11 MAP3K4 MAP4 MAP4K4 MAP4K5 MAPK6 MAPK8IP3 MAPRE1 MASTL MATR3 MAU2 MED12L MEGF6 MELTF METAP2 METTL8 MFSD12 MGRN1 MIA2 MICAL1 MICAL3 MICU2 MIDEAS MIMS1 MKLN1 MLF2 MLH1 MMACHC MND1 MOB1B MOB2 MORC2 MPDZ MPHOSPH9 MPND MPP1 MROH1 MRPS25 MSH3 MSI2 MSTO1 MT-ND2 MT-ND5 MTCL1 MTHFD1L MTMR3 MYEOV MYH10 MYH11 MYH14 MYH9 MYO10 MYO5B NACC2 NAMPT NAP1L1 NAP1L4 NAT10 NAT9 NBPF10 NCAPH2 NCOA2 NCOA5 NCOR2 NDUFS7 NEBL NEMF NES NF1 NFKBIZ NIN NIPBL NLRC3 NOL7 NOMO2 NOS1AP NPEPL1 NPM1 NRBP1 NRDC NSD1 NSD2 NSRP1 NUDCD3 NUDT14 NUP107 NUP160 NUP98 OAZ2 OCEL1 ODF2L OGA OMA1 ORMDL3 OSBPL10 OSBPL2 OSMR OTUD6B P2RY14 PABPC1 PABPC4 PABPN1 PACSIN2 PAFAH1B1 PAK2 PALD1 PANK3 PARD3 PARD3B PARP14 PBK PBX4 PCED1A PDE10A PDE3A PDE4A PDE4D PDX1 PDZRN3 PER2 PEX14 PFN1 PGM5 PHACTR2 PHTF2 PI4KB PICALM PIGG PIGR PIK3C2B PIK3CB PIK3CD PIP5K1C PKM PLAUR PLCB3 PLCG1 PLEC PLEKHG5 PLOD3 PLXNA3 PLXNA4 POC1B POLDIP2 POLK POLR1A PPARD PPIG PPIH PPP1R12C PPP1R1B PPP2CB PPP2R2D PPP3CA PRB3 PREPL PRKAR1B PRKDC PRKG1 PRKRIP1 PROX1 PRPF40A PRPF6 PRR5L PRRC2B PRRC2C PRSS22 PSD4 PSMB8 PTK2 PTMA PTMS PTP4A1 PTPN11 PTPN12 PTPN23 PTPRC PTPRM PUM1 PYGB R3HDM4 RAB11A RAB18 RAB2A RAB5IF RACK1 RAD23B RAP1GDS1 RAPGEF1 RAPGEF2 RAPGEFL1 RARS1 RASA3 RASGEF1B RASSF2 RBM10 RBM25 RBM33 RBM41 RBM47 RC3H2 RCC1 RCC1L REL RELL1 RERE REV1 REV3L RFX2 RGCC RGS1 RHOT2 RNF114 RNF138 RNF19B RNF213 RNF8 ROBO1 ROCK1 RPL28 RPL3 RPS16 RPS24 RPS7 RPS9 RRBP1 RRP1B RTEL1 RUBCNL RWDD2B RYR3 S100PBP SAFB SAFB2 SAMD12 SAMD4A SAP30BP SARNP SART3 SBF2 SCAF8 SCFD1 SCMH1 SCNN1A SDCCAG8 SEMA3C SENP2 SENP6 SEPTIN9 SERINC5 SETBP1 SETX SF3B3 SF3B4 SH2B2 SH3D19 SH3PXD2A SH3PXD2B SH3TC1 SHANK2 SHLD2 SHROOM3 SIN3B SKA3 SKI SKIC8 SKIL SLC12A7 SLC16A5 SLC17A9 SLC25A10 SLC25A5 SLC25A6 SLC2A11 SLC35D2 SLC38A5 SLC39A7 SLC45A4 SLC7A11 SLC7A6OS SLC8A1 SLCO4A1 SLK SMAGP SMARCC1 SMARCD1 SMC4 SMC5 SMTN SNAPC1 SNRK SNRNP70 SNRPD3 SNX27 SORT1 SPAG9 SPARCL1 SPATA13 SPG21 SPPL2A SPRED1 SQSTM1 SRC SRCIN1 SRPRB SRPX2 SRRM2 SRRT SRSF5 SS18L1 SSH1 SSR2 ST3GAL3 ST3GAL5 STAMBPL1 STAT6 STAU1 STIMATE STK24 STK38 STON2 STX8 SUPT4H1 SVIL SYAP1 SYNCRIP SYNE1 SYNE2 SYNM SYNPO SYNPO2 SZT2 TACC2 TANC1 TBC1D22A TBCK TBL1XR1 TECPR2 TES TFCP2 THRAP3 TIMP2 TIMP3 TIPARP TKT TM9SF4 TMCO4 TMED10 TMEM164 TMEM165 TMEM248 TMEM71 TMLHE TMOD3 TMPRSS2 TMPRSS4 TNFRSF10B TNFRSF1A TNK2 TNKS TNPO1 TNRC6B TNS3 TNXB TOM1 TOPBP1 TPD52L2 TPM1 TPM4 TPP2 TRA2A TRAK1 TRAPPC9 TRIM27 TRIM28 TRIM33 TRIM47 TRIM5 TRIO TSHZ2 TSNARE1 TSPAN7 TSPOAP1 TTK TUFT1 UBAP2L UBE2D2 UBE2E1 UBE2K UBE2V2 UBE3C UBL3 UBTF UPF3A USP10 USP24 USP3 USP32 USP6NL USP7 UTRN VARS1 VHL VIM VMP1 VPS13B VPS13C VPS13D VPS54 VWA8 WASHC3 WDPCP WDR37 WDR41 WDR83 WHAMM WHRN WWOX XRN1 XRRA1 YAP1 YES1 YLPM1 YY1AP1 ZC3H3 ZDHHC13 ZDHHC14 ZEB1 ZFAND6 ZFHX3 ZFP36L2 ZFR ZMIZ1 ZMIZ2 ZMYM2 ZMYM4 ZNF12 ZNF148 ZNF182 ZNF215 ZNF277 ZNF318 ZNF324 ZNF407 ZNF503 ZNF512B ZNF532 ZNF652 ZNF680 ZNF714 ZNF83 ZNF862 ZNF91
